Paper: PMC6906186
Source: Rummagene, which extracts columns of genes from supplementary tables. Genes are given as human symbols even where the study used another organism, and not in the table's order.

Column: 41380_2019_Article_468.nxml--Unnamed_0
Caption: APOE2, APOE3 and APOE4 alleles correspond to APOE with cysteine at amino acid positions **1**  Alzheimer’s disease risk genesGeneAPPPSEN1PSEN2ABCA7ACEADAM10ADAMTS1APOEBIN1CASS4CD2APCD33CELF1CLUCR1EPHA1FERMT2HLA-DRB1INPP5DIQCKMEF2CMS4A6APICALMPTK2BSLC24A4SORL1SPI1TREM2TXNDC3WWOXZCWPW1
Genes (31): ABCA7, ACE, ADAM10, ADAMTS1, APOE, APP, BIN1, CASS4, CD2AP, CD33, CELF1, CLU, CR1, EPHA1, FERMT2, HLA-DRB1, INPP5D, IQCK, MEF2C, MS4A6A, NME8, PICALM, PSEN1, PSEN2, PTK2B, SLC24A4, SORL1, SPI1, TREM2, WWOX, ZCWPW1
